Paper: PMC10104878 (part 70 of 99)
Source: Rummagene, which extracts columns of genes from supplementary tables. Genes are given as human symbols even where the study used another organism, and not in the table's order.

Column: 41419_2023_5788_MOESM3_ESM.txt--Unnamed_457
Caption: on five independent GBM expression datasets for all the human TFs [33] (Supplementary Table **S2**)  Supplementary Table S2
Genes (248): AGAP2 YIPF2 DPH5 KCNQ2 XKRX TINCR LRTM2 JPH4 KCNJ12 PCDHB1 DOHH MFSD12 ZNF688 MTM1 MRM1 STAT4 IFNB1 TYR PRLR FAM216A IL37 PSORS1C2 MED23 LYZL4 NNMT RSPO1 ECE2 PTGER3 NSD3 ZNF19 POLR1H RPS15A SCUBE1 SIGLEC1 PCNA HCRTR2 HARS2 PLIN5 CDC34 CARD14 PLA2G2D TJP2 DCTPP1 UROD DAPK1 NUP160 GPR55 CISD1 KRT2 MTARC1 LCE1E SH3BGRL3 USP47 PDHA2 PLP1 MUC3B COMT RETN EDEM3 SOCS3 MIB1 FIBCD1 BCL11A MTMR3 RC3H2 NKAIN3 SLC25A47 PLK3 SPOCD1 CFAP299 ZNF514 SYN1 RBFA SIRPG SPMIP9 KCNC1 NUBP2 KDELR2 SPAM1 FXYD4 SPMIP3 SLC2A11 RPN2 CIMAP2 TFF2 NCAPG2 PPIL2 STEAP3 SMOX TAP2 UNC13D KSR1 NID1 CPSF6 HNRNPH1 ZNF607 MAT1A CCKAR RTN1 MCHR2 GBF1 KLHL24 TRPM5 UBE2D3 JMJD4 MAG PDE10A COL11A2 MYO1F SMPDL3A KRT9 ABHD5 LGALS4 SLC22A14 TMPRSS2 UBE3A LIPF FOXO3 PAEP HHLA1 PLEKHG3 SRD5A2 FPGT PRSS50 SFTPC MLX TGM6 FURIN ATP6V0E1 GNRH2 INTS15 SNX15 LCN1 TRPV2 TUBGCP6 ZNF787 ACRV1 PLCB3 SLC10A3 PCDHA5 LY75 RHEB SP110 CEP170 TRPV4 SEC14L4 CAPN11 PDX1 CCDC70 AMMECR1 KCNK15 CNR2 SDC1 FBXL20 NFATC1 ECEL1 TAB2 USH1G STAB2 BRAT1 MYL10 USH1C FAM209B TNNI3K MYT1 POLDIP3 SLC22A8 TNFRSF18 EMP1 ZEB1 HADHA OR2K2 U2SURP PRSS16 SPATA6 CAB39L CTBP1 TOMM70 LNX2 GPR135 ADTRP SFRP4 CAMSAP3 SFT2D2 NOP14 TAS2R1 PTCD3 VPS16 MATN1 ZNF707 SACK1B ERBB2 LAMC2 MIXL1 ITLN1 DNAH17 MYO7B VWA5B2 TIGD5 KCNIP4 SCN5A C1QA KIAA0586 ASB13 SYNGR1 LGALS1 UPF3A CLPS GSG1 THRA TACR1 TMEM218 TBX1 FOXJ3 NR4A1 CUL3 ALOX12 BAAT TSR2 ZXDB SLC5A2 KCNJ13 DLG5 BHLHE41 HRG AACS ATP2C1 ZNF224 NSD2 EFNA5 OR2B2 OR3A3 RPL37 PRSS1 ATP1A4 HTR4 RPL32 CGGBP1 RHBDF1 MFSD6 CHIT1 B4GALNT3 PNLIP KRT5 ASB4 AMPH KLK4 GUSB

Column: 41419_2023_5788_MOESM3_ESM.txt--Unnamed_458
Caption: on five independent GBM expression datasets for all the human TFs [33] (Supplementary Table **S2**)  Supplementary Table S2
Genes (237): SOWAHC TMBIM1 SPNS3 TSSC4 ARHGAP28 ACVR1B FTHL17 FAM124A TNNI2 SERPINA2 RASL11A LCAT ADAM20 ALOX5 DET1 KDELR2 RLBP1 PLA2G12A PDZD7 APCS UNC5A PDE2A ELANE KRT5 HSPA1L TMPRSS6 SHCBP1L RP2 PTGDR MED24 GADD45G ATP5MK GPR32 RBM8A GRIA3 KAZALD1 YY2 RAB17 MCM3AP TNFSF18 CTBP1 KHDRBS2 ZCCHC14 GPR52 PDLIM7 NEFL FUS MUL1 NOS1 SPRR4 DDX46 MUC3A TNS4 ATP2A3 CIDEA SGCD POLL CDKN2B PPP1R26 AP4S1 MIS12 KCNAB1 LCT TNFAIP6 KRT33B UPF3A KCNN1 PTCH2 PLA2G2D CYP3A43 TSSK1B TAF6 EPHA10 CD300LB RPS6KA5 ALPK3 PLA2G12B CXCR3 CSF1 WWTR1 CYTH4 TMEFF1 HRH2 CRYBB3 METRNL AQP10 SERPINB12 MVP MRPL42 PEX14 SLC7A1 CDHR5 PGAP1 MATCAP2 HGS UNK TGM4 DYM GALR2 RAB3D THAP9 RIPK3 TCAF1 ROS1 RPL37A SIRT1 RILP ESPNL NYAP1 NUTM1 C1orf174 OR7C1 SHC1 STARD5 CYB5B TMEM207 CA1 ZNF398 TKTL2 SORT1 PLEKHG3 SLC49A3 SLC22A8 ASPM SUGP2 TAS2R8 FBXO27 DDX3Y PRL NXF3 KCTD12 TSKS DPYS TFB2M BIRC2 PXK CAP1 CXCR5 CAST PLA2G4F ATP6V1C2 ZNF787 BIRC7 CBR4 PCGF2 KRT1 TMCC2 CDCP1 HCFC1 APOA1 SNX15 GP1BA PRICKLE3 CORO1B ADAMTS15 PDGFB OVOL1 TRIM10 SLC39A7 BCL11A FCAR RGS11 CFAP157 AGMAT ZNF285 CTNNAL1 NYX VSX1 SH2D1A TACSTD2 DNAJC16 TBC1D31 RBMY1E SCD GABRQ C1orf105 TTLL2 PODXL2 S1PR2 MRPL43 AKR1E2 ERC1 FGFBP1 RHBG CA13 RER1 PADI1 NAP1L1 LGR5 ALOX5AP KATNBL1 LMX1A USP49 RGS7 CLEC4A ELOVL2 ABCC12 TMEM109 KCNH6 FUBP1 IL1RAPL2 IL5RA SNAP25 AKAP11 LYZ AQP5 PADI4 OTOF SLC9A2 NCR1 POU3F1 IFNB1 CD6 GCM1 PPP1R37 COX5A CCDC38 HCRTR2 XPO1 TMPRSS4 FBL CES2 TRIM21 PTPN22 CALU SEC11A PLCB1 MLXIP LYPD5 APOC3 MTMR1 ABHD11 PARVB DDA1 PURG SEMA4G EEF1B2

Column: 41419_2023_5788_MOESM3_ESM.txt--Unnamed_459
Caption: on five independent GBM expression datasets for all the human TFs [33] (Supplementary Table **S2**)  Supplementary Table S2
Genes (237): PRX MYO5A BEST2 PTGER1 ARRB1 MICAL1 SPATA16 PDZRN4 PAK1IP1 GPX5 TNFRSF10C ADAMTS17 CSPG4 FMOD PPARG RNMT SSR3 FCN2 EPHA8 SNPH VWA5B2 GP2 RPL3L HGH1 ALPI MYH13 LALBA TEX101 SLC9A3 ARL8A SMC2 SETDB1 B3GALT5 NKD1 CHRM2 SLC41A3 SLC22A14 RPUSD4 ATP2A3 CTNNA1 INHBC ZDHHC11 ZNF280A MEX3D UBQLN2 SUCLG1 TBL1Y TFDP1 SCN2A KLHL7 PARD6G PARP2 ZNF208 PLSCR1 KRAS TSNARE1 SLC39A9 HTR4 LIN7C KCTD14 B3GALT2 FAM186A TTC9 AKR1E2 PF4 DDC MBOAT7 ITGB4 ESRRB SPATA46 ARL6IP5 ZNF428 ADAMTS2 PAX7 SYT5 TMPRSS4 MC1R CDHR5 MREG KCNMB1 ASIC3 NXPH4 CARD14 OTOF BCAP29 TSPOAP1 SET STAT2 INSL3 SNCB SUN3 MAPRE1 HNRNPDL OR8B8 UXT ZNF184 PRPF38A NLE1 ZFP36L2 RUNDC3B LDB2 COL1A1 N4BP2L1 COMT AGMAT TNS4 TBXA2R TACR3 KCNS1 FGF18 TMEM39A TRAT1 TBX6 SKIL HOXB1 KRTAP4-5 RADX DIAPH1 SLC5A1 RPS15A SLC43A3 IGFBP4 CLEC3A KLHL1 PSPH DLG5 SEC31B CD46 SMCP FHOD1 PNMA3 MYO18B HUNK CDC42BPA BIRC5 KLF16 GPR25 FAXC MYF5 CFAP298 HSP90B1 RASSF2 C11orf16 ABCB5 ITPK1 IFRD1 MS4A12 CBS RNF146 SNX20 FOXA2 NRP2 UBL3 FNDC8 SMYD5 SEMA3D SDC4 TTC38 MYL11 KRT9 DNAJC5 FERD3L STAT6 AP5Z1 FAM171A2 ZNF624 GARIN5B EMILIN1 RPLP2 KCNA1 CCDC28B KLF12 PRKCD USH1C RSPO3 TRPC5 FAM193A CEP162 PDGFRB NCR2 L1CAM AFF2 FCHO1 SOX13 ARB2A SPATA31E1 CA6 CD1B S100A2 LHCGR PROZ KRT34 GPRASP3 MAP4 SCLY LUZP2 TMBIM4 SRGAP3 PPP4R3A XDH SEC23A MTNR1A NREP AOX1 LMNA IL6ST MAPRE3 C10orf62 METTL18 S1PR4 SPRED2 PAX3 ADPGK KIF19 ZNF473 CECR2 PMFBP1 ZNF547 TXNRD2 NGDN GNB5 RASGRF1 MROH2B CCL24 PRP4K S100A7 SLC22A8 ASGR2 MED20 RANBP17 ATP10A RHBDL1 ZNF614 BCAT2 BRD9 NOX5 GLCCI1

Column: 41419_2023_5788_MOESM3_ESM.txt--Unnamed_460
Caption: on five independent GBM expression datasets for all the human TFs [33] (Supplementary Table **S2**)  Supplementary Table S2
Genes (241): KCNC3 SPN DHODH SUPT3H HBE1 PPP1R13L CCKAR THSD4 MTDH SAG S100A4 PI4KA CAPRIN1 NFE2L2 LRP11 MYH14 RGS9 FAM161A IPO4 ZFAND1 ARK2N C20orf204 TGFBR1 RALGPS1 BAZ2A ZNF75D BARHL1 DNAH1 CNN2 CCDC116 PLCXD2 RPS3 ZNF155 SLC68A1 MLLT11 TGM6 TRMT1 CRNN KDELR1 KLK2 PNOC ANKLE2 FZD5 CLTCL1 ZNF319 CXCR2 MAPK8IP3 RAP2A LDAH MUC4 BRSK2 ITGA11 SNRPD2 CHCT1 HADH TAS1R2 BCAT1 CDKN2C SUPT7L OTOR PCMT1 KDM4C NUFIP1 PLXNB1 DDI1 TRPM1 RETSAT REEP1 PARP9 OR12D2 ALDOB MAF METTL26 PTCH1 OSGIN1 TRIM3 TBXA2R CAMK2A TAF1B NPPC PPM1B FEM1B NCOA4 ARF4 TUSC3 KRTAP1-5 PIK3CG TBX4 TPD52L3 TCAP SLC6A2 SDR9C7 FGF2 LHX3 CALN1 CCDC85B EZR SART3 APC2 PSG6 KCNN1 SNCA CLDN6 NPBWR2 PEAK1 RPS14 FADD EXTL1 TBC1D25 GHRHR ZNF440 EPHA8 BMP2K GABRR2 UCP1 ZFAND3 GCG PPP1R15B PHAF1 MC2R DOP1A ALX4 WDR59 OR2B3 SAP130 CRYBG2 HTR7 RNF44 GP5 TNP2 ZZZ3 NR2F6 TMBIM1 ZFTRAF1 KCNJ1 TMEM230 BZW1 MCM3AP CDC27 ZNF763 TRAPPC9 FGF17 OR1A2 HMGN5 ARID1A S100A7A WIPF1 LCN12 SMARCC2 ESS2 PFKFB1 RBM22 RIC8A TSHZ1 CALU IGF2BP1 SERTAD1 NAE1 DAO UBQLN2 PECAM1 CDK13 SSTR1 PTGIS CLCA2 PGC BST2 HERC1 ABCB11 MAB21L2 FGFBP1 GLMP DIRAS2 P4HA2 CRIP1 TCF20 PRRG3 NCR1 HACL2 FAM110B FAXC NYX ZNF677 EPS15L1 TNFRSF4 TMEM134 ARL4C INSR DNA2 ZNF277 SPTBN4 ACTL6A CPA5 LPAR3 MTHFR CSF3 SLC25A42 TNS4 NRAP M6PR AVPR2 NTAQ1 ANKRD24 LAMA3 RGS11 PRDM15 ACVR2A SLC22A23 BPIFA1 SCN8A EXOC3L2 ZNF112 ONECUT3 GNG3 FBXO44 RANBP1 CLEC4E METTL4 DDX46 KLF12 CTLA4 TNK1 HRH2 MID1 COL26A1 RS1 CSTPP1 KLF17 PTCH2 HOXB4 FGA ZNF500 GLUL PRSS23 KRT35 SULT1B1 ITGA3 CDH17 RARG ZNF213 SOX4

Column: 41419_2023_5788_MOESM3_ESM.txt--Unnamed_461
Caption: on five independent GBM expression datasets for all the human TFs [33] (Supplementary Table **S2**)  Supplementary Table S2
Genes (239): TIMP1 NAPSA ZBED4 TES MAPK15 GABRG2 AQP2 NXPE4 RASA3 ZNF529 NUP133 CYP4A11 CAPN3 GJC2 LUM RAB25 L2HGDH RPA3 TAP1 LYLDT1 TINAGL1 ARG1 DICER1 TTI1 TEX28 CLN3 HNRNPA1 AMER3 HIPK1 ARHGEF4 DNAJB12 TUBA1A DGCR2 MYH2 CAV3 JUP SMIM3 PIGR SLC6A4 INTS4 PRRX2 S100A6 RHOT2 FFAR2 CRTAC1 VGLL3 METAP2 MYH13 C4orf17 OBP2A PARVA SEC14L3 ADAM29 DPP3 EIF2B4 LIM2 LRTM1 MTMR8 HTR3A SLC6A11 DIP2B CYP2C9 CCN5 VBP1 MUSK GTF3C4 MEF2C PIERCE1 MTCL3 UBE2E3 TSSK2 CHRNA6 DUOXA1 TFAP2B CPN2 ATG5 ZFYVE28 MAZ INTS13 ZNF207 GUCY2D SGCD PTH1R TMEM176A NCR2 LIPF OTUB2 BAALC TRPM6 SNTB1 TNRC6B KRT34 RP2 NUTM1 PLSCR4 C7orf25 KCNG1 RECQL5 LYZL4 PTPRT RPS6KA5 MAP3K9 DNAJB14 MUC5AC SRSF2 PIEZO1 TEX38 RPS4X LBX1 PAPPA SH3BP1 S1PR4 CCDC68 TCL1B C19orf33 SPRY4 EPO LCN1 TBCD NRL SPAST HSD3B2 CEP164 GPIHBP1 EDN2 ZNF276 MET CHAF1A IFT70A UNC119 EPB41L4A ACO2 TBC1D22A AP3M2 CYP3A43 SUPT3H MIS18A SH3BGRL2 VCL RERG WFIKKN2 OR7A10 NOVA2 SNCG KRT33A LSM14B CHRD TCEAL1 KANSL1L ESRP2 MYL3 CEP95 SRMS HLCS LRRC41 RYK GEMIN6 IL36A FERMT3 ATAT1 CBLC SLC22A13 CLDN1 ZNF614 PPM1B NRG2 SLC35A4 KLHL35 AUH GRIN1 ZNF30 SORBS3 CEACAM19 TMEM131 EBPL MME LGALS4 BCAT1 TRIM31 SPEG PCDH15 BMP15 DUOX2 HAGH OR2C1 TAT NEUROD6 PIK3CG ANK1 RNF2 TCL1A ANKRD26 TRIM24 SLC2A5 RRP12 IDUA TNFAIP2 PON1 ZBTB7A CAMK2B PPM1D KRT37 PRPF39 RBP5 GIT1 MEPE G6PC1 SYT7 PLEKHA2 AMELY ZNF419 PDHB AKT1S1 KCNE1 ABRAXAS1 TGFBI URI1 TMEM219 TNFRSF8 CRYBG2 F2 TEKT2 HM13 CLDN9 ABCC12 BCORL1 MATN1 GPR12 CXXC4 KPNA1 SULT1E1 RHOV ARSB OCA2 ERVFRD-1 ITGA2B SLC30A2 CDC7 WDR53

Column: 41419_2023_5788_MOESM3_ESM.txt--Unnamed_462
Caption: on five independent GBM expression datasets for all the human TFs [33] (Supplementary Table **S2**)  Supplementary Table S2
Genes (245): KIF21B CST5 SLC7A4 LINS1 NCAM1 TMPRSS15 BIRC3 CAPG SSTR5 TNFRSF9 GREB1L SCNN1A APOA2 COPS8 TNFRSF10C FABP6 TNK1 PCGF1 PRDM14 TFAP2B OTUD7B KLK2 FGFR4 KLF6 NUDCD1 FHIP1A TMEM165 LMX1B L3MBTL1 MUSK SP7 HAT1 USP26 YBX3 SLC16A3 COL1A2 TULP2 BEND3 TAGLN TTLL10 KIF2A DPM1 UNC13A CAMK2G CAMKK2 ENOX1 CCDC120 PKMYT1 KLK7 OMP HBQ1 BCAM NDST3 G6PC2 MACIR SULT2A1 MYO1C H2BW2 B4GALT1 DKC1 MFSD12 MAN1A1 PIK3R5 S100A11 ZNF717 PRSS2 SLC4A8 TCP11 GH2 PGLYRP4 SEC31A SPTBN4 CD33 CCL27 NFYA ZNF273 POFUT2 PLIN4 RBMS2 TMEM80 PRAME BCL10 YTHDF3 EFHD1 TJP3 MELTF BAIAP2 ZNF671 APTX GPAA1 DYRK1A OSBPL1A CALU STK40 CLDN9 DSCC1 NR2E3 APOA1 MC2R TXNDC2 DNMT3L DLX4 PRLH MYO7A SLC9A2 PDCD1 C5AR2 MS4A15 TACR2 KRT13 ANO9 ZNF704 TGM3 GDF5 FGF18 GPR135 CDK3 SLC52A3 WIZ INPPL1 STK38L RPS8 PPP1R2C HNRNPDL ILDR1 ESR1 LY9 KLK4 GFOD1 EBPL SLC44A1 SPG7 GOLGB1 DHX57 ECE1 TRMU HMGCL ADO GIT1 KRT6B GPR61 IL18BP RHOC CYP2C9 C1QA ETS1 VAPB THAP11 IL4I1 PLCG2 GBF1 CA4 KY CTIF DNAH8 EXOSC6 PHF10 B9D2 XYLT1 LEP UBE3A CACNA1S LRRC8D OCIAD2 CCL25 GRM4 SCEL RTL8C PRKD2 CADM4 ACTN3 ACTA2 PTGER3 PTPN1 CRLF3 NUP43 OGG1 SLC5A10 C10orf88 NAPSA ZNRF4 FHOD1 KCNA4 SH3BGRL2 RERE PYGO1 KDM2B RSL1D1 CSNK1G1 TNFRSF25 DLEC1 MEX3A CDC42EP4 MTPAP PRR19 FBXO10 KRT17 SEPHS2 SENP7 LARP1 NEFH COPS5 H1-10 SLC8A3 TCF3 LYPLA1 FAM8A1 SPTB TPSG1 GJA3 ADGRD2 KCNH4 ING2 UTS2R PPP4R3B NRG1 LHX4 SYNGR3 TAF1L GPR27 OPRD1 ODF1 PCDHB12 RRP9 SQSTM1 GPR15LG RIPPLY2 EEA1 RAD52 UTP23 UNC93B1 MLXIPL CDHR5 IL36G HNRNPH3 MBD2 MMP15 ZNF598 ELANE MAN1B1 MYOF PRB3 CABP4 KCNQ3 ADGRF3

Column: 41419_2023_5788_MOESM3_ESM.txt--Unnamed_463
Caption: on five independent GBM expression datasets for all the human TFs [33] (Supplementary Table **S2**)  Supplementary Table S2
Genes (230): HCRTR1 ZAP70 FGF21 RAD54B HPS4 MAPK8IP3 TDRKH OR3A2 LRIF1 ACACA CD3D KLK10 EMILIN2 CRNN CXCR5 HLA-DQB1 CEP43 IKZF4 KRT74 TMEM108 P2RX1 BRD4 MS4A1 SSUH2 PTMA KCNQ2 TNFSF8 CREB3L1 ELK3 CBX1 METTL26 MTTP SPATA31H1 ACTR3 CCKBR ERVFRD-1 KY SYNGAP1 TFB1M TEDC2 KRT6B NRIP2 COX6B2 GINS4 USP32 SYNPO MAPKAPK2 SRPK3 MINDY3 SUPT3H DNAJB13 TSGA10IP FEZF2 CD79A CCT4 CER1 LYPD5 FETUB RPS13 SAMD10 ATP2B3 LAIR1 SSH3 IL12RB2 ADAMTS2 JAM2 CNTNAP4 KLK11 KRT75 ZNF143 SETD5 SMC1B ALAD OR10J1 DSC3 RHAG DNASE1L2 SPIN1 IL6ST LGALS4 OLA1 FERD3L DEK DNAH1 ACP6 MAN2A1 GRIN1 BTF3L4 NEUROD4 MYOZ3 FARP2 SLC9A7 RFC5 SAXO6 GADD45B VRTN PRRX2 PINK1 PGLYRP4 SAMD1 KCNJ14 TMEM97 PFKL SCAMP3 SYT12 ALDH16A1 RNFT1 SPTSSA ASF1B MCPH1 CSF2RB CTNNA1 DYNC1I2 SERP1 CYP2F1 SEZ6L2 C19orf25 C14orf180 NOX1 CD40LG SNX4 LGALS13 SOCS1 PLA2G3 P2RX6 PLEK ADAM7 VCF2 ZBTB12 RAB6A MIB1 MED23 PRAMEF12 PI4KA DPP3 MCM3AP CYP2A6 DDX47 TPSG1 ZNF607 ACVR2A GREB1L PABPC4L CTRB2 KIAA1586 FAH RPGRIP1 SPATA31G1 SLC25A2 BRCA2 GHRHR PRX PTGIR C4orf17 TRARG1 GGT5 INO80D PBX2 TACSTD2 TRIM42 PKD2L1 MYH4 GPR143 ARHGAP32 RGS12 ACAD10 PIGA PCOLCE CCDC70 FRMPD1 SALL1 CNR2 PDE7B INPP5J PHACTR4 PPP1R3F NECTIN1 CLDN9 XIRP1 ZBTB33 C1QB CCL11 GPLD1 USP48 CLTA DMBT1 SLC4A5 ZCCHC24 RBPJL ACAA1 UPK3A PIP5K1B TNFSF9 REPS1 DCAF7 GTF2E2 TACR3 ITGB4 NEUROG3 BSND USHBP1 ZNF771 RCBTB1 MICU3 TTC22 IBA57 SF3A1 FGFR1 TOP3A SCNN1A ZNF34 GSC2 ATP2A3 RBM14 EIF3H RECQL PTGER4 SFRP5 ELFN2 GFRA4 CD22 LPCAT4 RAB33A GABRR2 SPTBN2 CNN2 BMP10 ECE1 KRTAP5-8 CDC16

Column: 41419_2023_5788_MOESM3_ESM.txt--Unnamed_464
Caption: on five independent GBM expression datasets for all the human TFs [33] (Supplementary Table **S2**)  Supplementary Table S2
Genes (237): TJP3 SYNGAP1 ITSN2 ACAP2 P2RX6 OR2H2 BCL7B GRK2 RGS7 EHD3 LAMC1 SLC60A2 DEPDC7 LAD1 SLC30A8 TBC1D25 FXYD5 FANCM SYT5 MC2R TNNI3 BOK CACNG6 PPIP5K2 TXNDC15 SLC25A2 KLK14 FGF6 KEL OPA1 MOB3A ZNF670 UTF1 CD79B CTAG2 NPHP4 MELTF KRT31 PDPN PEG3 RUNDC3A GRIN2B PAEP TEX13A PPIP5K1 CASP10 FCHSD2 AMBP SLC25A42 DNTT TRIM67 GPT SMC4 ALS2CL SUV39H1 CD44 MTNR1A CARD14 TSHB RNF4 ESYT3 CA5B SLC16A3 ENPP7 AKAP6 PTPRCAP MYOZ3 HNRNPA3 LTK LRRC20 AKT1S1 ZBTB10 RHOD GLRA3 FPR3 EVC PRRG3 PTGIR CD177 TMEM116 CACYBP AFF2 ADAMTS7 POLL BUB3 KLK4 PRKCG KCNK7 DUSP21 H1-7 DPH2 SERPINB13 SPANXC KCNC4 EML2 SOBP APOBEC3G AIP LAMB1 ARF4 IGFBP2 DYRK2 RAPSN RASAL1 CDV3 NPHS1 EFCAB5 MYORG MYH6 C14orf180 ANPEP SKAP1 TMEM150A FEZ1 CYP17A1 PCNX2 SPDEF PTBP1 GPR21 DNAAF1 JRKL FANCA CACNG1 CNNM1 OR1D2 DLGAP1 CALR3 SMC5 KRT18 MAN2B1 PRSS22 GPX5 CLN8 SPAM1 PGLYRP1 TCF3 ZNRF4 RDH16 HDHD2 NECTIN1 SCP2 INTS3 UCP3 HSPB3 PRDM11 MCM10 TMPRSS2 ZNF276 ARHGAP9 SNX27 CD1A DENND2A PNLDC1 TNNC2 SPINK2 APBB1 QPCTL SENP6 NAT8 PTAFR SKIDA1 SREBF2 PHACTR3 TP53TG5 SLC29A1 GLRA1 TAX1BP1 FKBP8 RHAG URB2 OR7C1 ABCC1 OR1A1 TMED9 MYL7 RNF135 ZNF607 SST C6 SLC22A7 STAMBPL1 SCYL2 TTC33 WRAP53 ADCY3 TPD52L3 NUP50 SMAD6 LRRC4 HR RYBP HSBP1 KDM2B ADGRB1 BOP1 ZPBP FPGS ZFTRAF1 LYPD3 EDA ALG9 PKLR FMR1 ADAM17 CSMD1 MYOF CDK17 SLC8B1 C11orf42 APBB2 RAB2A DPYSL4 C11orf86 HDAC6 ABCB5 TRMT5 BPIFA1 AAK1 CMA1 SIRT7 LCT BRF1 ACTN3 ICE2 PEX3 SMARCC2 RRBP1 MEP1B ATG7 DPT C1QC RPS20 SPATA16 NPM2 CCDC47 RHOT2 CCNB2

Column: 41419_2023_5788_MOESM3_ESM.txt--Unnamed_465
Caption: on five independent GBM expression datasets for all the human TFs [33] (Supplementary Table **S2**)  Supplementary Table S2
Genes (234): MROH2A TCOF1 HTR3B TFDP3 RAB25 TRPA1 DDX46 GPX2 KCNJ12 KAT6A MTERF3 P2RY2 C10orf88 P2RX2 SMARCA4 DIO1 MTMR6 ZNF587 SLC5A5 NECTIN1 FOXN4 MGA TAF6L ANK1 KIF18A RNH1 LAIR2 PSTPIP1 TNS1 DLGAP3 LHX4 NEU4 TGIF1 TSPO SPIB ZFHX2 FOXH1 C2 PAX1 IL38 U2AF2 MSL1 TEF TBPL1 PIGM SLC26A1 ARHGEF26 SRPK3 RABGAP1L MMP14 MYBPC3 VDR API5 ZBED5 TRIM48 HNF4A FSCB CYP2W1 ZBTB37 NOL11 SIN3B SYN3 OSGIN1 ZNF34 NUDT22 EEF1A1 EFNA2 HTR2A MYOZ3 SOCS3 HIPK2 SLC5A1 CCDC60 ZNF235 PPP1R16A ELMO3 CD79A SYCN ALDH5A1 TAF3 OOEP TRIM29 CHST3 CD1B MEP1B CTNNA3 TMEM9 GALM PRSS21 QPCTL ABHD5 TEX15 MINK1 DHRS7B FAM120A SAPCD2 CHRNA9 MAPK15 RCBTB1 ENTPD2 RBIS KANK3 DMRTB1 MED17 NFATC2 GUCA1B SH2D6 SLC16A14 CCDC178 TEX11 TMEM100 NME4 OPRM1 GADD45G STOM ZNF77 LGALS13 MRPL45 CYP2A6 SNRNP70 GPR27 MTMR9 RPRML RPL31 NAMPT GPR3 ABCC2 ZSWIM8 DLGAP1 OR2J2 KLC4 MC2R HLA-DOA SPATA7 PPP1R37 CDSN RGS3 DHX9 RIOK3 IFNA6 MANBA CDH16 PELO UBE4B TOP3A MARCKS TNFAIP2 USP44 GJB3 ATOH1 FCRLA PNCK TES CNOT7 MAP3K10 DCPH1 CCK PRTN3 CACNG5 TNNI1 PRRG2 ZFHX4 PADI3 KCNMB2 GM2A ZNF285 TEX14 CYP2C9 CELA3B OR1C1 KCNB2 CACNG8 PPP6R2 LAMB2 GPR12 TWF2 OCA2 EPHB3 ST13 F11R ZAP70 MYH11 MICAL2 CCN4 MAPKAPK2 KCNN1 GOLPH3 GNB3 NAGA RPS24 CCT6A HRK C8B NFATC1 SLC8B1 ADAMTSL5 C11orf16 STX12 ARHGEF12 SMAD6 DOCK10 RHO ZNF605 TNFRSF10D AKT3 XPO6 OR1F1 ZSCAN32 BSN LIMA1 MOAP1 NEU3 TDO2 STX1A WRAP53 PPP1R16B DVL2 TOP3B STKLD1 DBP PRDM5 CDC14A SLC46A2 GUCA2B YIPF5 DRD4 CD59 SLC25A33 NEUROD6 ENG PKP3 CASP2 RASAL1 LRRTM4

Column: 41419_2023_5788_MOESM3_ESM.txt--Unnamed_466
Caption: on five independent GBM expression datasets for all the human TFs [33] (Supplementary Table **S2**)  Supplementary Table S2
Genes (228): MTHFD2L ITIH6 FOSL2 NPPB TRPM5 ARID5B DSEL B3GNT8 CLEC4G TEP1 ZNF43 LAMC2 MAN2B1 MDGA1 SLC66A3 LRTM2 TMEM11 BGN CEP95 DRG2 VPS26A RGS12 SASH3 PRX BZW1 SPINK4 TGFA NPC1L1 TPO TMEM131 PHOX2B PTK2B GPLD1 ESR1 ISCA1 AP3D1 DDX47 RPL23 LRRC40 ZBTB5 ABCG4 PRKD2 DZIP3 HTR3B LY6D RAPSN HFE ARHGAP30 TLR2 EDDM3B MRPL42 SCGB3A1 TMEM263 PLA2G2D RFC3 H3C11 C4orf17 PSME3IP1 IRS4 KAZALD1 LGR5 RHAG TAF7 OR2C1 STAT5B CRYBA1 RAB27B PPP1R3F ABCB5 GPRC5B IDUA OR51B2 LAMC1 PDLIM4 ZRANB2 ZNF549 ATF5 DCTN1 FBXW10B TNN ABO CUEDC1 RTN1 GPRASP3 CRP ZNF546 ENTPD5 KCNN1 SYNGR4 PLEKHH3 GJB1 ECRG4 PTPN6 SAG WDR73 PRKG1 AMBP LALBA COXFA4L3 AMELX OTOF SRRM4 CWF19L1 ZNF547 SHANK1 CCL23 ZCCHC4 GYPA GUCA2A THAP2 THPO STXBP1 LTB4R EXOC3L2 REPS1 ALDOB DAG1 AIRE RASSF4 GPR31 PLP1 KCNV2 DES HTR1F P2RX2 FGFBP1 YWHAQ TEX29 ADAT1 KLK14 SORBS2 MYBPC3 CIT CCNJ RHEX SLC16A3 CELF3 NTN5 TROAP RPIA NEXMIF NGB MTRF1 HHLA2 CFAP299 SNRPA1 PPP2R2B PAGE5 PADI3 MGAT3 TEX30 WFDC8 HSPB1 FBXO11 WAPL SMARCA5 INCENP RGS9BP B3GNT3 ADD1 MYL7 RBP3 B3GAT3 RBL1 ANGEL2 DUOXA1 NIF3L1 FLRT1 ATP2B3 CDK14 KIF2B C1QC CCDC88A RAB26 MPZ ORC4 CYP2A13 LIPE GAL3ST2 CACNG6 GUCA1B PDE4C LHX4 MED17 TNFRSF13B SLC5A1 KCND2 WNT8B SLC12A3 PDLIM7 ME2 VPREB1 NKX2-1 CACNA1A OGDH PLSCR3 CLCA2 MIP NAV3 SPAST THBS1 HAGHL CPNE3 CD7 CCL22 UBE2D2 HTR2C CPNE6 SCN3A VIT PDLIM5 MZT1 PITX3 APBA1 SEMA6C FZR1 RAX NADK EFNA2 DOC2A IER3IP1 DRD5 PRPF18 LAMTOR3 PHACTR2 GK2 RRAGC ATP2C2

Column: 41419_2023_5788_MOESM3_ESM.txt--Unnamed_467
Caption: on five independent GBM expression datasets for all the human TFs [33] (Supplementary Table **S2**)  Supplementary Table S2
Genes (231): SPRR1A ANKMY1 MBNL2 WAC KLK13 ST13 PURG CABP2 SAXO1 TGM6 DRC1 KLK14 IFNA5 INTS1 LIMD1 SGIP1 ATN1 OR1D2 CBLN1 URB1 PHKG2 MAP2K4 BLZF1 HMX1 KDELR3 TPD52L3 GRM5 NFATC2IP VSX1 EHD2 RPL27 RAB3A MICB CHML GPR35 ATP4B LCN12 SAP30 KHK ZC3H13 RPS9 ZPBP PRUNE2 HAND1 TM2D1 PADI4 TNMD FCGRT HMGN5 CDCA7 NEUROD2 NLRP13 TSLIG3A PPP3CB ENC1 TRMU LMNA EIF2S2 EPB42 CEP57 FAH CDH4 GTPBP8 ELK1 PRKCQ TMEM59L MAGED1 AMH SLC6A17 TLX2 TIMP2 CSPG4 PLA2G2E PLA2G3 ANKRD60 NPEPL1 PRSS21 PLA2G4F AP1M2 FFAR3 RBBP9 RCVRN DLX3 OTC COL9A1 PRRC2B TAAR5 PPP2R2C ZNF362 ORAI2 COX19 TMEM109 ACTR8 NAALADL1 FBXO46 ARFIP1 CARMIL3 FASLG FSTL4 DESI2 RXFP2 PLEKHF1 FBXO9 IGFBP7 CD109 ZSWIM9 NRAP SEC14L4 MFNG AQP4 ATP2A3 SEMA4F ZFP69 ADCY1 SP100 VAMP1 SLC12A8 FBXL18 MGAT3 COPB1 EMC8 ZNF700 PCBP3 TMEM252 PCM1 TNR IGF2BP1 FAM76A LRCH3 ADAMTS20 TNFRSF17 SLC22A8 LEFTY1 PRDX5 SPSB3 TPSD1 SYT8 RHOG IFITM3 RFC1 PSORS1C1 ROS1 LDB2 BID CLEC1B GPR32 GTF3C5 GLRA3 CIZ1 RAB11B TNNC2 CD1B APOA1 TNFRSF11B RHD P2RY2 C6orf58 CCDC62 C22orf31 RBPJL CPN1 LCT SLC28A3 TBX4 TMEM143 TGM3 PHF7 USP12 LCE1B AQP2 C14orf93 HCN2 NGF CPA5 FAM174B QNG1 TAGLN3 PHYHIPL CSHL1 MYL2 DNM2 GCGR KIF2B SPRR2B CHD5 TAS2R7 MAGEC2 SRMS MORF4L2 LAMP2 NDUFAF7 SSTR2 VAMP3 DNMT3L CD248 ARHGAP6 NOS1 OOEP NUFIP1 CD5 MB TRPC7 GARRE1 MMP13 NDOR1 CPVL SCAF1 ABHD5 B3GNT4 TPST1 LSG1 PBX2 NUCB2 RRP15 PRLR PLIN5 GUCA2B QRFPR ZNF771 ETS2 PRB3 TCF3 CA1 B4GALT1 AGRN FANCI SLC30A2 SLC17A4 NPC1L1 MED22 PKN2

Column: 41419_2023_5788_MOESM3_ESM.txt--Unnamed_468
Caption: on five independent GBM expression datasets for all the human TFs [33] (Supplementary Table **S2**)  Supplementary Table S2
Genes (228): FAM90A1 LRRC75B ZNF556 PRSS53 HELLS TMEM106B FURIN CYB561D2 ABCC12 PKLR BAZ2A P2RY4 HNF1A PURG BOP1 SLC30A2 GLRX MIER2 GGH MASP2 ESPL1 ZNF771 RPL9 CTAG2 MYOD1 PLA2G12B CYP21A2 MYH4 LAMP2 ARTN KCNB2 PLTP BCL2L10 CSNK1G1 SAFB HCAR1 IGL PRPF40A BCL2L14 TNS1 FAM47B ENTPD7 RBSN REM1 HAVCR1 ODC1 GHSR ITGB6 RDM1 NOL4 CEP57 COLGALT1 FBXO28 CAMSAP2 GARRE1 C1orf54 TACR3 TCF20 CCNC RBM12B COL6A3 CAMK2A MIS12 PADI4 ZNF439 CEMP1 DMXL1 PLEKHG3 PNLIP EIF3M CEP41 COL1A1 HHIPL2 SERTAD3 KBTBD7 CELF1 SYN2 ARID4B STXBP1 OR2K2 DERL3 INTS14 AHNAK2 TRPM5 NOS1 ZNF282 APOC3 GPLD1 POU2AF2 CPNE1 VTN KRT4 PRND SAG UMOD KLK12 ATP13A3 PITPNM3 SPRR3 FAM153A RPGRIP1L JPH2 SPACA7 KCNJ3 MED24 PDSS1 CAMK1D LDAH BEX2 NUB1 ZNF514 H2BW2 NNMT FAM174A FGF21 GPC4 CAPNS2 SLC11A1 SSTR5 RPS29 GPR65 FASTKD4 RHO KRT81 DLGAP3 SLC29A1 PSD4 ENTREP3 SFRP4 DDN ECEL1 PTPRCAP CD6 RPL12 MMP25 GUCA2A NKAIN4 SLC35D3 RAB3GAP1 MYBPC3 GALC LCP2 DAB1 TNFSF14 TM2D1 CDC25C TNPO1 BSND DCTN3 CYP2W1 CCL1 ZBP1 OR1C1 PRKCG GARNL3 TMEM259 CLDN8 TPSAB1 MGST1 WDR33 IKZF5 PON1 P2RX6 KLK11 CBX5 HELB NKAIN3 BANF2 ZFP36L2 TRO SART1 NOD1 LIN9 LGALS13 STYK1 LTAP1 REG1A ANPEP CRIP1 SYT7 SOAT2 TF CACNA1A LDB1 HCRTR1 DRP2 STATH ADGRG3 HTR5A GGT1 MSMB KLHL23 CLDN6 PARD6B PFDN4 NUP88 EPHA1 TSPAN32 TMEM9B CARF DSC1 PRPF3 TPSG1 RETNLB MAPK8IP3 GFRA4 TNNC1 FAM20A INPP5J CRNN CPNE3 POU3F1 GFUS HOXB5 ZACN DMPK MS4A5 THSD4 RPS6KB1 TTN RALGPS1 SPIRE2 PHF1 HPS1 CEP135 AMBN VPS37C CNGA4

Column: 41419_2023_5788_MOESM3_ESM.txt--Unnamed_469
Caption: on five independent GBM expression datasets for all the human TFs [33] (Supplementary Table **S2**)  Supplementary Table S2
Genes (235): SFTPC GPRIN2 CERS3 CLTCL1 ELAVL2 KANK3 CST8 ATN1 PITX1 CCL1 RNF186 CSNK1G1 NUP160 TCP11L2 CCND2 ZNF22 B4GALT5 GNG12 P2RX1 LCOR IL3 PLA2G3 MTMR1 GIPC3 DDX46 RAB17 HTR7 PROP1 SEMA6C BNC2 ATP2A2 RPUSD4 CACNB1 PVR RHOF PCCA PPP1R3E ANXA9 RBM8A LRRTM4 LNX1 TRPC4AP SULT2A1 LGALS1 ABCC8 CEP76 FBXO38 CD151 CEP95 ADAM30 CFAP47 FAM174B BMP8A NEUROG2 CTSL RAB3A THOC5 OLFML2A THRB CD3D TBCE TGIF1 FLT3 ATRN TAS2R4 HOMER1 IL18RAP GPR78 DGCR6L SOX2 CTSS PAGE1 KHSRP FAT2 DUSP7 SLC34A1 EIF5B CDH11 STRA6 SPPL2A PGAP4 ZFP36L2 GRIN1 PARL ST6GALNAC2 CSMD2 OPTC NUP50 PDS5A APCS TXNRD2 CD84 CSF1 TLL2 PCOLCE ARHGAP26 MYL11 CCDC54 EPN3 GJB2 ZNF644 ADAM12 PAAF1 KIF17 RHOD MORC1 HEATR6 P2RY2 ALPK1 VCX2 CNN3 COPB2 ADAMTS8 PHF2 VPS72 LPAR2 GRPR HMX2 HDAC4 NUP98 KIF12 NSD3 MTRF1 MCF2L SQSTM1 SPTBN2 CCNF NDC1 AKT1 ZFP69 TNNI2 S100G GZMM PRELP DNAJC10 SCARF2 BMP10 MMP26 TRIP11 TMF1 KCNK7 RSRC2 LRRC8E CELA3A PSG9 NYX HUS1 MGST2 ZNF391 TAF4 FARSA TRHR LRP6 LMAN2 GTF3C4 GPR87 TSPAN32 CHSY1 ITGB4 MAS1 NFASC DGKA BSND SLC49A3 OPRD1 PLEKHJ1 CD1A COL4A4 SLC28A1 IFNA21 ZKSCAN2 NPHS1 RFPL3 GPR63 RHAG MRE11 SLC36A1 MOB3C PNLIPRP2 CDHR5 TREML2 FCGR1A ZNF276 CRMP1 LECT2 SYP TAF7L DOLPP1 NPM1 GPR55 HTR3C SOD2 MLPH CLDN17 GMIP GRIN2B WDR62 RELB RNASE7 OR8B8 TPPP2 SRSF3 ZNF502 LYVE1 RPS10 ADGRF1 FTCD GK CYP1B1 ADCK2 H2AC15 FUT3 ICAM1 RPL30 ARMC7 LRRC1 PELP1 HOPX MYH8 HDAC11 NPR1 ZNF451 S1PR4 REG3A SHISAL2A CRYBB2 RSPRY1 KCNJ11 RAD21L1 TBX1 CER1 KCNJ1 RETNLB TMEM88 SRSF4

Column: 41419_2023_5788_MOESM3_ESM.txt--Unnamed_470
Caption: on five independent GBM expression datasets for all the human TFs [33] (Supplementary Table **S2**)  Supplementary Table S2
Genes (232): SCLY TREX2 TERF2 CLBA1 PIP4P2 SLC9A7 DZIP3 ABCB9 CYP2C9 NPL SLC39A13 PLG FABP7 BCL2L15 MYF6 ASIC1 ADO OSGEPL1 PYGO2 ZNF200 OBP2B TLR9 SNX17 CHIT1 EDC3 SREK1 CERS5 LIMD1 CCL11 WNT4 NR1I2 PTBP3 SYT1 CCR10 GRIK3 CD5 MXD4 USP46 DDX3X SETDB1 TBC1D25 CRISP3 RPAIN GRP KCNS2 SLC18A1 KARS1 NR6A1 TNFRSF9 SFTPD GART UCP3 ATP9B MICB PLEKHH1 PEX13 APOA1 PRPH2 KLHDC7B LAMB1 HES7 TUBB KANSL2 LENG9 GJA10 TRIM48 RIMS3 AMPD3 LMAN1L PSORS1C2 NKX3-1 WSCD2 TSTD2 SOCS2 TLR6 RPRD1A LCOR SNX8 PLA2G2D LRRTM1 ADAM12 CABP1 STAB2 KCNH4 FEZ1 PAX4 LUZP4 GUCA2A PDCD4 PDHA2 RAX SPAST ADAMTS7 USP1 COG7 ATP2A2 ERN1 PUS7L ARHGEF16 CD1E CACNA2D4 IL17A OR1I1 THOC7 TP73 IQCF5 MLLT10 ZC3H7B IL36RN CARD14 GRK2 PNMA3 L1TD1 LDB3 CD207 SMTN FAM135B PALM3 RHOH CIZ1 NENF MEF2D BRAT1 ZZEF1 FKBP11 GSTA3 CSH2 TNFRSF8 HSD3B7 E2F4 CCR3 BTNL2 COMMD10 OSGIN2 MIP LARGE1 C8A CDC42BPG ZBTB5 CYP2A6 AGXT C1orf116 MMP24 PIK3CD ARF6 EPO REN TSPO TNNT1 HSPD1 RPL37A PPIC BMP1 NGDN HCRTR1 GNAT3 ZNF335 SUCLG1 RGR PIGZ CYP3A4 EMG1 DCX NEUROG2 TPSAB1 ZNF707 TAOK3 PDLIM7 TAOK2 OR1D2 GRIP1 SMARCAL1 FRAS1 CRCT1 PRSS21 KCNT2 GPX7 TAPT1 HOXC12 SNORC NEIL1 LGALS8 ANP32E S100A7 GPHB5 RASSF5 NOC2L PDE9A PIWIL2 CA11 PHETA2 ESRRB PREPL TDG SSB SYNJ2BP RHCG LGALS13 DPH3 LEP KCTD16 RPL18 LILRB1 MED17 LHB RHBDF2 ADD2 CPNE7 OPRL1 GIPR FAM153A CLDN7 ANK1 HES6 MTARC1 DNAJC10 G3BP1 CYP11B1 C7orf25 KIRREL1 ASB12 PAOX BMPR1B OR8B8 WT1 CSF3R IGFALS CD3E RPL14 HYAL1 MASP2 SORBS2

Column: 41419_2023_5788_MOESM3_ESM.txt--Unnamed_471
Caption: on five independent GBM expression datasets for all the human TFs [33] (Supplementary Table **S2**)  Supplementary Table S2
Genes (225): SMAD6 STARD5 SELPLG CD28 CEACAM1 TAS2R1 TIGD7 MPZ RAC3 NUMB IQSEC2 ACBD4 TMEM33 KLHDC7B RARB ERAP1 PTPN5 SLC22A17 RASGRP2 ARVCF TM4SF4 TFCP2 N4BP1 ENTPD2 LGALS14 NTF3 AVPR2 MTG2 RIBC2 ATOSB SEC14L3 TRERF1 EFCAB7 SLC10A2 SSBP2 GALR3 SKA2 DOK6 ARHGAP32 OR8G1 BMP7 GBF1 TGFA LPIN1 GPR63 TRIM31 FSTL3 CDK5R1 RPL3L ASAH1 ROS1 OVOL1 RECK ZBTB35 LCP2 SSX1 PRPS2 RNF43 FUT6 RMND5A ABHD18 NOXRED1 CRB3 GPX1 NR1I2 RREB1 C1orf162 ARHGDIB SLC9A6 TNNT2 LAMA4 UPB1 ASPN TMPRSS11D G3BP2 RHCE C1QB PTK2 SEMA3B DPP8 ELP1 ZNF804B PRR15L PAK2 RAC2 SLC22A8 TUB TREX2 ACOT12 LAMP1 WNT5B CDX1 TTC28 PBOV1 SLC6A5 CYFIP1 MMP15 PFAS INHA KCNK10 UBXN1 ZCCHC4 SYN1 FSHB SAG CABLES1 GRIA2 LIPF NEBL RBSN ETF1 TSPAN16 PGLYRP4 ZNF384 CRTC2 CPAMD8 SEZ6L TCF3 KIFC2 GRM1 PACC1 IGHMBP2 FLNA SPHK1 MLLT10 PARP9 KRT85 KRT1 LIN7C STAB2 BBS4 SKIC8 PLA2G1B KRTAP19-3 ATAD1 CRCT1 MUC5AC PMFBP1 RSPRY1 ANKLE1 ATP5MJ GRAP CERCAM TIA1 EPOR GZMM RRP9 STAM CCS NAB2 C1R TOP3B TRIM15 DCLRE1B WWTR1 PSMD8 CCNP FGD5 PERM1 FMOD RAI1 HCRTR1 NLRP14 CEP95 KRT7 PHYKPL P2RX6 LHX5 TRAPPC13 KLF1 MPPED1 CDHR5 KCNAB3 NFATC1 KLK11 WDR74 SIT1 SLC30A10 MERTK RAPGEF2 SPMIP5 DSC3 RBPJL P2RY4 ARAP3 NTNG2 CASP8AP2 HES1 TH SYT5 PAX5 LAPTM4A NENF SYNC THAP10 LY6G5C RIF1 DUOX2 TNFRSF13B CCNA2 MLN MACROH2A2 ULK2 ZAN OAZ3 STX7 DMBT1 NR5A1 AKR1C4 PRRG3 CIMAP1A KLHL10 FCHSD2 CDK13 TEKTL1 LNP1 MOB1A PNLIP HRG CASR NOP56 IFNW1 GABRA6 SYDE1 GPX2

Column: 41419_2023_5788_MOESM3_ESM.txt--Unnamed_472
Caption: on five independent GBM expression datasets for all the human TFs [33] (Supplementary Table **S2**)  Supplementary Table S2
Genes (227): NKX3-1 FIBCD1 SFRP5 SYTL5 SUOX RECQL5 CD6 TRIM61 CCDC62 SLAMF1 RIMS2 MAP2K3 GRM7 DNAJB12 MYO18B PLEKHM2 PTPN9 LIMK2 SLC22A14 SFTPC KLF15 POLR1C FEZF2 TNXB MAP2K7 HYAL4 TRPM4 GANAB OR51B5 EPOR NUTM1 KRT6B CD209 HCRT GUCA1A GCNT3 CD3G APOA1 OTUB2 MON2 WNT4 SLC11A2 TSNAX TBKBP1 RNF39 EFCC1 SLC48A1 RMDN1 WWP1 SPRN CSMD1 SLC17A3 HDC INS PYY ASTE1 ZNF207 PA2G4 TNNT3 AKR1D1 ANO2 ZFAND6 TFAP2B GNL1 CALCA HEBP2 DUSP21 TRIM10 MLH1 EGFL7 LY6G6C SHQ1 MTAP GPX5 USP2 FAM120C PDCL PDPK1 IL22 IFT122 GHDC BRPF3 CHST1 MOGAT2 ANP32A H2AZ1 RBM17 SNRNP200 HSD3B7 TMEM168 ZNF556 PRX EDDM3A ZFP36L2 WNT6 GRP IPO7 ANO9 INPP4A GFRA3 TRPM2 WDR86 GLI4 CALD1 HMGN4 HAND1 PLK5 SLC28A1 KCNH1 LEP KLF12 LRRC56 NEDD4L ZNF684 GSPT2 CCL25 PICALM CTSZ POLR3G LCE1E CLDN7 TSKS IL5RA LGR5 FNDC8 PRPF4 GZMH OOEP CXCR5 MTURN SLC7A8 ANXA13 TOR4A SH3BP1 TUBD1 CRYBG3 ASIC4 GPR87 FTH1 BORCS6 TSC2 LHB BCORL1 PBX3 PAX7 LZTS1 PHYKPL SLC30A2 PCDH10 CNOT12 ATP6V0A1 RHAG JPH3 JADE3 TRIM31 RPS6KA6 TAC1 TAS2R3 IRAK1 DNASE1L2 IGFBP5 SLC26A1 L3MBTL1 KRT5 GLTPD2 UPK1A NSUN3 EPS8L3 CD1E MUC3B CCR3 BAIAP2 NUP188 LRRC3 CSH1 BTBD9 MCM8 TLE2 RHO NOVA2 CD226 NR1H4 AGFG2 WDR33 SPHKAP PCDHA5 AGPS DPH6 CACNA1G IGFBP4 RAB40AL MS4A2 SMARCA5 ZNF280A MID1 OR12D2 PRP4K FOXC2 FMR1 ODF1 KRT73 RPGRIP1 FRMPD4 AVPR2 SCP2 NCR1 B3GNT6 HRH4 MAGEB1 CRTC1 TBXA2R PLIN4 ENTPD3 TMEM254 CPLANE2 MAP3K6 FCRLA ARL4C SLIT3 MRFAP1L1 PON1 MAPDA TM2D3 MED14 RNFT2 CASZ1 RNASEL

Column: 41419_2023_5788_MOESM3_ESM.txt--Unnamed_473
Caption: on five independent GBM expression datasets for all the human TFs [33] (Supplementary Table **S2**)  Supplementary Table S2
Genes (229): NNMT SERPINH1 LHX3 AOAH MUC4 LIPT1 GPR162 MAGEC3 SRSF2 TMEM200B MMP25 INPP5A MTPAP ATOH8 AHSP GRP SH2D4B TBC1D22A SLC22A7 EPB41L3 OR52A1 DHDH ERCC6 RIN3 SYNGR4 ABCC5 CATSPERG DMRTB1 GTPBP8 LYG1 ICAM5 NHERF4 TBX21 MAGEC2 PRSS50 IGFN1 CD1A IGLL1 RNF114 KRT79 DGKA THAP3 COL4A2 FXYD3 POLD4 TRPM8 CENATAC ACAD8 CD80 CD22 KCTD4 NANOS2 MSR1 PCSK6 HOXC12 ATP4A SMC2 TNP2 FRZB NOTCH3 MAPK8IP3 OGDHL ANGEL2 BHLHE40 NRG1 KLHL36 CCDC22 PTGER1 SUCLA2 DHX15 CTAG2 IL1RAPL1 SRSF7 ZNF502 PAX5 TEDC2 SMARCA4 CDK6 CXXC4 SLC5A2 ZSCAN32 AKAP12 POLR3C COX6A2 WAPL ADAMTS20 ZNF335 RYR1 ADRA1D TP53TG5 UGT2A1 KLK10 KIF18B DAB1 AMHR2 CCDC61 RAX2 LUZP4 NYX HGS APCS ZMYM3 ARL1 PPY MEF2A PAX9 ETV5 CDK2 MOCS3 TPRKB C19orf47 SPTB GDA RMC1 KRT33A BPY2 HPDL LIMS2 TTC3 MKNK1 SERBP1 PRPF3 PDGFRA MICALL2 ARHGAP32 TNFAIP3 RS1 TSPAN7 IL21 ZNF236 WASHC4 GRIN1 ANKRD40CL SFTPB PON1 IL13 NCSTN OPN4 TBX10 SENP5 CAPS2 TGM7 SKIC2 RHOF SRPK3 SMAD4 TRMT13 CCDC6 KCNK16 HTR1B TAF1 MITF VAMP8 KCNH3 ABCC6 PILRB RBFOX2 KRT24 CMTM6 AQP6 POU6F2 LIAS SCG5 PDGFC DNAH9 CLDN14 SRGAP3 DHTKD1 CLSTN2 CELA2A INPP4A RNF43 HSH2D GUCY2C PCDHA2 NMRK2 ADCY10 EXTL1 FZD9 ZFP36 LENEP TPSAB1 KBTBD6 NKX3-1 STAT5B CCR8 TAS2R7 DCLK1 GUCA2B CCDC38 HABP4 ECPAS PAAF1 BOD1 AFF1 EXOSC2 GNAI2 KLK8 LUM LRRC4C ZNF397 TNS2 MYH14 ZNF607 LY6G6C PPIL2 SRSF11 TMPRSS3 KCNS2 ANKRD53 CYP2C9 SHANK2 RPL3L FCGR3B SUN3 PDLIM7 STMP1 LMAN1L OR10H3 IGF2R SFTA2 POU5F1B TRIM24 CPA5 ANP32E AGRP DPF1 BRS3 BSND
